Paper: PMC10061289 (part 2 of 2)
Gene lists read by software from the paper's tables and supplementary files (Rummagene). Names were converted to human gene symbols, whatever the organism studied; row order is not kept.

Column: MOL2-17-629-s002.xlsx-Hallmark_genesets-Unnamed_9
Caption: glioma single‐cell RNA studies were included to form a glioma‐specific immune gene panel (Table **S2**)  Table S2. Gene sets of transcriptomic signatures  Click here for additional data file
Genes (200): ABCF2, ACACA, ACLY, ACSL3, ACTR2, ACTR3, ADD3, ADIPOR2, AK4, ALDOA, ARPC5L, ASNS, ATP2A2, ATP5MC1, ATP6V1D, AURKA, BCAT1, BHLHE40, BTG2, BUB1, CACYBP, CALR, CANX, CCNF, CCNG1, CCT6A, CD9, CDC25A, CDKN1A, CFP, COPS5, CORO1A, CTH, CTSC, CXCR4, CYB5B, CYP51A1, DAPP1, DDIT3, DDIT4, DDX39A, DHCR24, DHCR7, DHFR, EBP, EDEM1, EEF1E1, EGLN3, EIF2S2, ELOVL5, ELOVL6, ENO1, EPRS1, ERO1A, ETF1, FADS1, FADS2, FDXR, FGL2, FKBP2, G6PD, GAPDH, GBE1, GCLC, GGA2, GLA, GLRX, GMPS, GOT1, GPI, GSK3B, GSR, GTF2H1, HK2, HMBS, HMGCR, HMGCS1, HPRT1, HSP90B1, HSPA4, HSPA5, HSPA9, HSPD1, HSPE1, IDH1, IDI1, IFI30, IFRD1, IGFBP5, IMMT, INSIG1, ITGB2, LDHA, LDLR, LGMN, LTA4H, M6PR, MAP2K3, MCM2, MCM4, ME1, MLLT11, MTHFD2, MTHFD2L, NAMPT, NFIL3, NFKBIB, NFYC, NHERF1, NIBAN1, NMT1, NUFIP1, NUP205, NUPR1, P4HA1, PDAP1, PDK1, PFKL, PGK1, PGM1, PHGDH, PIK3R3, PITPNB, PLK1, PLOD2, PNO1, PNP, POLR3G, PPA1, PPIA, PPP1R15A, PRDX1, PSAT1, PSMA3, PSMA4, PSMB5, PSMC2, PSMC4, PSMC6, PSMD12, PSMD13, PSMD14, PSME3, PSMG1, PSPH, QDPR, RAB1A, RDH11, RIT1, RPA1, RPN1, RRM2, RRP9, SC5D, SCD, SDF2L1, SEC11A, SERP1, SERPINH1, SHMT2, SKAP2, SLA, SLC1A4, SLC1A5, SLC2A1, SLC2A3, SLC37A4, SLC6A6, SLC7A11, SLC7A5, SORD, SQLE, SQSTM1, SRD5A1, SSR1, STARD4, STC1, STIP1, SYTL2, TBK1, TCEA1, TES, TFRC, TM7SF2, TMEM97, TOMM40, TPI1, TRIB3, TUBA4A, TUBG1, TXNRD1, UBE2D3, UCHL5, UFM1, UNG, USO1, VLDLR, WARS1, XBP1, YKT6

Column: MOL2-17-629-s002.xlsx-Hallmark_genesets-Supplementary_Table_2c_Hallmark_Transcriptomic_Signatures
Caption: glioma single‐cell RNA studies were included to form a glioma‐specific immune gene panel (Table **S2**)  Table S2. Gene sets of transcriptomic signatures  Click here for additional data file
Genes (200): ABCB1, ACE, ADAM17, ADAM8, ADAMDEC1, ADGRA2, ADGRL4, AKAP12, AKT2, ALDH1A2, ALDH1A3, AMMECR1, ANGPTL4, ANKH, ANO1, ANXA10, APOD, ARG1, ATG10, AVL9, BIRC3, BMP2, BPGM, BTBD3, BTC, C3AR1, CA2, CAB39L, CBL, CBR4, CBX8, CCL20, CCND2, CCSER2, CD37, CDADC1, CFB, CFH, CFHR2, CIDEA, CLEC4A, CMKLR1, CPE, CROT, CSF2, CSF2RA, CTSS, CXCL10, CXCR4, DCBLD2, DNMBP, DOCK2, DUSP6, EMP1, ENG, EPB41L3, EPHB2, EREG, ERO1A, ETS1, ETV1, ETV4, ETV5, EVI5, F13A1, F2RL1, FBXO4, FCER1G, FGF9, FLT4, FUCA1, G0S2, GABRA3, GADD45G, GALNT3, GFPT2, GLRX, GNG11, GPNMB, GPRC5B, GUCY1A1, GYPC, H2BC3, HBEGF, HDAC9, HKDC1, HOXD11, HSD11B1, ID2, IGF2, IGFBP3, IKZF1, IL10RA, IL1B, IL2RG, IL33, IL36R, IL7R, INHBA, IRF8, ITGA2, ITGB2, ITGBL1, JUP, KCNN4, KIF5C, KLF4, LAPTM5, LAT2, LCP1, LIF, LY96, MAFB, MALL, MAP3K1, MAP4K1, MAP7, MMD, MMP10, MMP11, MMP9, MPZL2, MTMR10, MYCN, NAP1L2, NGF, NIN, NR0B2, NR1H4, NRP1, PCP4, PCSK1N, PDCD1LG2, PECAM1, PEG3, PIGR, PLAT, PLAU, PLAUR, PLEK2, PLVAP, PPBP, PPP1R15A, PRDM1, PRELID3B, PRKG2, PRRX1, PSMB8, PTBP2, PTCD2, PTGS2, PTPRR, RABGAP1L, RBM4, RBP4, RELN, RETN, RGS16, SATB1, SCG3, SCG5, SCN1B, SDCCAG8, SEMA3B, SERPINA3, SLPI, SNAP25, SNAP91, SOX9, SPARCL1, SPON1, SPP1, SPRY2, ST6GAL1, STRN, TFPI, TLR8, TMEM100, TMEM158, TMEM176A, TMEM176B, TNFAIP3, TNFRSF1B, TNNT2, TOR1AIP2, TPH1, TRAF1, TRIB1, TRIB2, TSPAN1, TSPAN13, TSPAN7, USH1C, USP12, VWA5A, WDR33, WNT7A, YRDC, ZNF277, ZNF639

Column: MOL2-17-629-s002.xlsx-Hallmark_genesets-Unnamed_11
Caption: glioma single‐cell RNA studies were included to form a glioma‐specific immune gene panel (Table **S2**)  Table S2. Gene sets of transcriptomic signatures  Click here for additional data file
Genes (200): ABCB11, ABCG4, ACTC1, ADRA2C, AKR1B10, ALOX12B, AMBN, ARHGDIG, ARPP21, ASB7, ATP4A, ATP6V1B1, BARD1, BMPR1B, BRDT, BTG2, C5, CACNA1F, CACNG1, CALCB, CALML5, CAMK1D, CAPN9, CCDC106, CCNA1, CCR8, CD207, CD40LG, CD80, CDH16, CDKAL1, CELSR2, CHRNG, CHST2, CKM, CLDN16, CLDN8, CLPS, CLSTN3, CNTFR, COL2A1, COPZ2, COQ8A, CPA2, CPB1, CPEB3, CYP11B2, CYP39A1, DCC, DLK2, DTNB, EDAR, EDN1, EDN2, EFHD1, EGF, ENTPD7, EPHA5, FGF16, FGF22, FGFR3, FGGY, FSHB, GAMT, GDNF, GP1BA, GP2, GPR19, GPR3, GPRC5C, GRID2, GTF3C5, HNF1A, HSD11B2, HTR1B, HTR1D, IDUA, IFI44L, IFNG, IGFBP2, IL12B, IL5, INSL5, IRS4, ITGB1BP2, ITIH3, KCND1, KCNE2, KCNMB1, KCNN1, KCNQ2, KLHDC8A, KLK7, KLK8, KMT2D, KRT1, KRT13, KRT15, KRT4, KRT5, LFNG, LGALS7, LYPD3, MACROH2A2, MAGIX, MAST3, MEFV, MFSD6, MSH5, MTHFR, MX1, MYH7, MYO15A, MYOT, NGB, NOS1, NPHS1, NPY4R, NR4A2, NR6A1, NRIP2, NTF3, NUDT11, OXT, P2RX6, P2RY4, PAX3, PAX4, PCDHB1, PDCD1, PDE6B, PDK2, PKP1, PLAG1, PNMT, PRKN, PRODH, PROP1, PTGFR, PTPRJ, RGS11, RIBC2, RSAD2, RYR1, RYR2, SCGB1A1, SCN10A, SELENOP, SERPINA10, SERPINB2, SGK1, SHOX2, SIDT1, SKIL, SLC12A3, SLC16A7, SLC25A23, SLC29A3, SLC30A3, SLC38A3, SLC5A5, SLC6A14, SLC6A3, SMPX, SNCB, SNN, SOX10, SPHK2, SPRR3, SPTBN2, SSTR4, STAG3, SYNPO, TAS2R4, TCF7L1, TCL1A, TENM2, TENT5C, TEX15, TFAP2B, TFCP2L1, TFF2, TG, TGFB2, TGM1, THNSL2, THRB, TLX1, TNNI3, TSHB, UGT2B17, UPK3B, VPREB1, VPS50, WNT16, YBX2, YPEL1, ZBTB16, ZC2HC1C, ZNF112

Column: MOL2-17-629-s002.xlsx-Hallmark_genesets-Unnamed_12
Caption: glioma single‐cell RNA studies were included to form a glioma‐specific immune gene panel (Table **S2**)  Table S2. Gene sets of transcriptomic signatures  Click here for additional data file
Genes (97): ADAR, B2M, BATF2, BST2, C1S, CASP1, CASP8, CCRL2, CD47, CD74, CMPK2, CMTR1, CNP, CSF1, CXCL10, CXCL11, DDX60, DHX58, EIF2AK2, ELF1, EPSTI1, GBP2, GBP4, GMPR, HELZ2, HERC6, HLA-C, IFI27, IFI30, IFI35, IFI44, IFI44L, IFIH1, IFIT2, IFIT3, IFITM1, IFITM2, IFITM3, IL15, IL4R, IL7, IRF1, IRF2, IRF7, IRF9, ISG15, ISG20, LAMP3, LAP3, LGALS3BP, LPAR6, LY6E, MOV10, MVB12A, MX1, NCOA7, NMI, NUB1, OAS1, OASL, OGFR, PARP12, PARP14, PARP9, PLSCR1, PNPT1, PROCR, PSMA3, PSMB8, PSMB9, PSME1, PSME2, RIPK2, RNF31, RSAD2, RTP4, SAMD9, SAMD9L, SELL, SLC25A28, SP110, STAT2, TAP1, TDRD7, TENT5A, TMEM140, TRAFD1, TRIM14, TRIM21, TRIM25, TRIM26, TRIM5, TXNIP, UBA7, UBE2L6, USP18, WARS1

Column: MOL2-17-629-s002.xlsx-Hallmark_genesets-Unnamed_13
Caption: glioma single‐cell RNA studies were included to form a glioma‐specific immune gene panel (Table **S2**)  Table S2. Gene sets of transcriptomic signatures  Click here for additional data file
Genes (200): ADAR, APOL6, ARID5B, ARL4A, AUTS2, B2M, BANK1, BATF2, BPGM, BST2, BTG1, C1R, C1S, CASP1, CASP3, CASP4, CASP7, CASP8, CCL2, CCL5, CCL7, CD274, CD38, CD40, CD69, CD74, CD86, CDKN1A, CFB, CFH, CIITA, CMKLR1, CMPK2, CMTR1, CSF2RB, CXCL10, CXCL11, CXCL9, DDX60, DHX58, EIF2AK2, EIF4E3, EPSTI1, FAS, FCGR1A, FGL2, FPR1, GBP4, GBP6, GCH1, GPR18, GZMA, HELZ2, HERC6, HIF1A, HLA-A, HLA-B, HLA-DMA, HLA-DQA1, HLA-DRB1, HLA-G, ICAM1, IDO1, IFI27, IFI30, IFI35, IFI44, IFI44L, IFIH1, IFIT1, IFIT2, IFIT3, IFITM2, IFITM3, IFNAR2, IL10RA, IL15, IL15RA, IL18BP, IL2RB, IL4R, IL6, IL7, IRF1, IRF2, IRF4, IRF5, IRF7, IRF8, IRF9, ISG15, ISG20, ISOC1, ITGB7, JAK2, KLRK1, LAP3, LATS2, LCP2, LGALS3BP, LY6E, LYSMD2, MARCHF1, MT2A, MTHFD2, MVP, MX1, MX2, MYD88, NAMPT, NCOA3, NFKB1, NFKBIA, NLRC5, NMI, NOD1, NUP93, OAS2, OAS3, OASL, OGFR, P2RY14, PARP12, PARP14, PDE4B, PELI1, PFKP, PIM1, PLA2G4A, PLSCR1, PML, PNP, PNPT1, PSMA2, PSMA3, PSMB10, PSMB2, PSMB8, PSMB9, PSME1, PSME2, PTGS2, PTPN1, PTPN2, PTPN6, RAPGEF6, RBCK1, RIGI, RIPK1, RIPK2, RNF213, RNF31, RSAD2, RTP4, SAMD9L, SAMHD1, SECTM1, SELP, SERPING1, SLAMF7, SLC25A28, SOCS1, SOCS3, SOD2, SP110, SPPL2A, SRI, SSPN, ST3GAL5, ST8SIA4, STAT1, STAT2, STAT3, STAT4, TAP1, TAPBP, TDRD7, TMT1B, TNFAIP2, TNFAIP3, TNFAIP6, TNFSF10, TOR1B, TRAFD1, TRIM14, TRIM21, TRIM25, TRIM26, TXNIP, UBE2L6, UPP1, USP18, VAMP5, VAMP8, VCAM1, WARS1, XAF1, XCL1, ZBP1, ZNFX1

Column: MOL2-17-629-s002.xlsx-Hallmark_genesets-Unnamed_14
Caption: glioma single‐cell RNA studies were included to form a glioma‐specific immune gene panel (Table **S2**)  Table S2. Gene sets of transcriptomic signatures  Click here for additional data file
Genes (200): ABCA1, ABI1, ACVR1B, ACVR2A, ADGRE1, ADM, ADORA2B, ADRM1, AHR, APLNR, AQP9, ATP2A2, ATP2B1, ATP2C1, AXL, BDKRB1, BEST1, BST2, BTG2, C3AR1, C5AR1, CALCRL, CCL17, CCL2, CCL20, CCL22, CCL24, CCL5, CCL7, CCR7, CCRL2, CD14, CD40, CD48, CD55, CD69, CD70, CD82, CDKN1A, CHST2, CLEC5A, CMKLR1, CSF1, CSF3, CSF3R, CX3CL1, CXCL10, CXCL11, CXCL6, CXCL8, CXCL9, CXCR6, CYBB, DCBLD2, EBI3, EDN1, EIF2AK2, EMP3, EREG, F3, FFAR2, FPR1, FZD5, GABBR1, GCH1, GNA15, GNAI3, GP1BA, GPC3, GPR132, GPR183, HAS2, HBEGF, HIF1A, HPN, HRH1, ICAM1, ICAM4, ICOSLG, IFITM1, IFNAR1, IFNGR2, IL10, IL10RA, IL12B, IL15, IL15RA, IL18, IL18R1, IL18RAP, IL1A, IL1B, IL1R1, IL2RB, IL4R, IL6, IL7R, INHBA, IRAK2, IRF1, IRF7, ITGA5, ITGB3, ITGB8, KCNA3, KCNJ2, KCNMB2, KIF1B, KLF6, LAMP3, LCK, LCP2, LDLR, LIF, LPAR1, LTA, LY6E, LYN, MARCO, MEFV, MEP1A, MET, MMP14, MSR1, MXD1, MYC, NAMPT, NDP, NFKB1, NFKBIA, NLRP3, NMI, NMUR1, NOD2, NPFFR2, OLR1, OPRK1, OSM, OSMR, P2RX4, P2RX7, P2RY2, PCDH7, PDE4B, PDPN, PIK3R5, PLAUR, PROK2, PSEN1, PTAFR, PTGER2, PTGER4, PTGIR, PTPRE, PVR, RAF1, RASGRP1, RELA, RGS1, RGS16, RHOG, RIPK2, RNF144B, ROS1, RTP4, SCARF1, SCN1B, SELE, SELENOS, SELL, SEMA4D, SERPINE1, SGMS2, SLAMF1, SLC11A2, SLC1A2, SLC28A2, SLC31A1, SLC31A2, SLC4A4, SLC7A1, SLC7A2, SPHK1, SRI, STAB1, TACR1, TACR3, TAPBP, TIMP1, TLR1, TLR2, TLR3, TNFAIP6, TNFRSF1B, TNFRSF9, TNFSF10, TNFSF15, TNFSF9, TPBG, VIP

Column: MOL2-17-629-s002.xlsx-Hallmark_genesets-Unnamed_15
Caption: glioma single‐cell RNA studies were included to form a glioma‐specific immune gene panel (Table **S2**)  Table S2. Gene sets of transcriptomic signatures  Click here for additional data file
Genes (87): A2M, ACVR1B, ACVRL1, BAK1, CBL, CCL7, CCR1, CD14, CD36, CD38, CD44, CD9, CNTFR, CRLF2, CSF1, CSF2, CSF2RA, CSF2RB, CSF3R, CXCL1, CXCL10, CXCL11, CXCL13, CXCL3, CXCL9, DNTT, EBI3, FAS, GRB2, HAX1, HMOX1, IFNAR1, IFNGR1, IFNGR2, IL10RB, IL12RB1, IL13RA1, IL15RA, IL17RA, IL17RB, IL18R1, IL1B, IL1R1, IL1R2, IL2RA, IL2RG, IL3RA, IL4R, IL6, IL6ST, IL7, IL9R, INHBE, IRF1, IRF9, ITGA4, ITGB3, JUN, LEPR, LTB, LTBR, MAP3K8, MYD88, OSMR, PDGFC, PF4, PIK3R5, PIM1, PLA2G2A, PTPN1, PTPN11, PTPN2, REG1A, SOCS1, SOCS3, STAM2, STAT1, STAT2, STAT3, TGFB1, TLR2, TNF, TNFRSF12A, TNFRSF1A, TNFRSF1B, TNFRSF21, TYK2

Column: MOL2-17-629-s002.xlsx-Hallmark_genesets-Unnamed_16
Caption: glioma single‐cell RNA studies were included to form a glioma‐specific immune gene panel (Table **S2**)  Table S2. Gene sets of transcriptomic signatures  Click here for additional data file
Genes (199): ABCB1, ADAM19, AGER, AHCY, AHNAK, AHR, ALCAM, AMACR, ANXA4, APLP1, ARL4A, BATF, BATF3, BCL2, BCL2L1, BHLHE40, BMP2, BMPR2, CA2, CAPG, CAPN3, CASP3, CCND2, CCND3, CCNE1, CCR4, CD44, CD48, CD79B, CD81, CD83, CD86, CDC42SE2, CDC6, CDCP1, CDKN1C, CISH, CKAP4, COCH, COL6A1, CSF1, CSF2, CST7, CTLA4, CTSZ, CXCL10, CYFIP1, DCPS, DENND5A, DHRS3, DRC1, ECM1, EEF1AKMT1, EMP1, ENO3, ENPP1, EOMES, ETFBKMT, ETV4, F2RL2, FAH, FGL2, FLT3LG, FURIN, GABARAPL1, GADD45B, GALM, GATA1, GBP4, GLIPR2, GPR65, GPR83, GPX4, GSTO1, GUCY1B1, HIPK2, HK2, HOPX, HUWE1, HYCC2, ICOS, IFITM3, IFNGR1, IGF1R, IGF2R, IKZF2, IKZF4, IL10, IL10RA, IL13, IL18R1, IL1R2, IL2RA, IL2RB, IL33R, IL3RA, IL4R, IRF4, IRF6, IRF8, ITGA6, ITGAE, ITGAV, ITIH5, KLF6, LCLAT1, LIF, LRIG1, LRRC8C, LTB, MAFF, MAP3K8, MAP6, MAPKAPK2, MUC1, MXD1, MYC, MYO1C, MYO1E, NCOA3, NCS1, NDRG1, NFIL3, NFKBIZ, NOP2, NRP1, NT5E, ODC1, P2RX4, P4HA1, PDCD2L, PENK, PHLDA1, PHTF2, PIM1, PLAGL1, PLEC, PLIN2, PLPP1, PLSCR1, PNP, POU2F1, PRAF2, PRKCH, PRNP, PTCH1, PTGER2, PTH1R, PTRH2, PUS1, RABGAP1L, RGS16, RHOB, RHOH, RNH1, RORA, RRAGD, S100A1, SCN9A, SELL, SELP, SERPINB6, SERPINC1, SH3BGRL2, SHE, SLC1A5, SLC29A2, SLC2A3, SLC39A8, SMPDL3A, SNX14, SNX9, SOCS1, SOCS2, SPP1, SPRED2, SPRY4, ST3GAL4, SWAP70, SYNGR2, SYT11, TGM2, TIAM1, TLR7, TNFRSF18, TNFRSF1B, TNFRSF21, TNFRSF4, TNFRSF8, TNFRSF9, TNFSF10, TNFSF11, TRAF1, TTC39B, TWSG1, UCK2, UMPS, WLS, XBP1

Column: MOL2-17-629-s002.xlsx-Hallmark_genesets-Unnamed_17
Caption: glioma single‐cell RNA studies were included to form a glioma‐specific immune gene panel (Table **S2**)  Table S2. Gene sets of transcriptomic signatures  Click here for additional data file
Genes (200): ACKR3, ADM, ADORA2B, AK4, AKAP12, ALDOA, ALDOB, ALDOC, AMPD3, ANGPTL4, ANKZF1, ANXA2, ATF3, ATP7A, B3GALT6, B4GALNT2, BCAN, BCL2, BGN, BHLHE40, BNIP3L, BRS3, BTG1, CA12, CASP6, CAV1, CAVIN1, CAVIN3, CCN1, CCN2, CCN5, CCNG2, CDKN1A, CDKN1B, CDKN1C, CHST2, CHST3, CITED2, COL5A1, CP, CSRP2, CXCR4, DCN, DDIT3, DDIT4, DPYSL4, DTNA, DUSP1, EDN2, EFNA1, EFNA3, EGFR, ENO1, ENO2, ENO3, ERO1A, ERRFI1, ETS1, EXT1, F3, FAM162A, FBP1, FOS, FOSL2, FOXO3, GAA, GALK1, GAPDH, GAPDHS, GBE1, GCK, GCNT2, GLRX, GPC1, GPC3, GPC4, GPI, GRHPR, GYS1, HACL2, HAS1, HDLBP, HEXA, HK1, HK2, HMOX1, HOXB9, HS3ST1, HSPA5, IDS, IER3, IGFBP1, IGFBP3, IL6, INHA, IRS2, ISG20, JMJD6, JUN, KDELR3, KDM3A, KIF5A, KLF6, KLF7, KLHL24, LALBA, LARGE1, LDHA, LDHC, LOX, LXN, MAFF, MAP3K1, MIF, MT1E, MT2A, MXI1, MYH9, NAGK, NCAN, NDRG1, NDST1, NDST2, NEDD4L, NFIL3, NOCT, NR3C1, P4HA1, P4HA2, PAM, PCK1, PDGFB, PDK1, PDK3, PFKFB3, PFKL, PFKP, PGAM2, PGF, PGK1, PGM1, PGM2, PHKG1, PIM1, PKLR, PKP1, PLAC8, PLAUR, PLIN2, PNRC1, PPARGC1A, PPFIA4, PPP1R15A, PPP1R3C, PRDX5, PRKCA, PYGM, RBPJ, RORA, RRAGD, S100A4, SAP30, SCARB1, SDC2, SDC3, SDC4, SELENBP1, SERPINE1, SIAH2, SLC25A1, SLC2A1, SLC2A3, SLC2A5, SLC37A4, SLC6A6, SRPX, STBD1, STC1, STC2, SULT2B1, TES, TGFB3, TGFBI, TGM2, TIPARP, TKTL1, TMEM45A, TNFAIP3, TPBG, TPD52, TPI1, TPST2, UGP2, VEGFA, VHL, VLDLR, WSB1, XPNPEP1, ZFP36, ZNF292

Column: MOL2-17-629-s002.xlsx-Hallmark_genesets-Unnamed_18
Caption: glioma single‐cell RNA studies were included to form a glioma‐specific immune gene panel (Table **S2**)  Table S2. Gene sets of transcriptomic signatures  Click here for additional data file
Genes (200): ABCB6, ADORA2B, AGL, AGRN, AK3, AK4, AKR1A1, ALDH7A1, ALDH9A1, ALDOA, ALDOB, ALG1, ANG, ANGPTL4, ANKZF1, ARPP19, ARTN, AURKA, B3GALT6, B3GAT1, B3GAT3, B3GNT3, B4GALT1, B4GALT2, B4GALT4, B4GALT7, BIK, BPNT1, CACNA1H, CAPN5, CASP6, CD44, CDK1, CENPA, CHPF, CHPF2, CHST1, CHST12, CHST2, CHST4, CHST6, CITED2, CLDN3, CLDN9, CLN6, COG2, COL5A1, COPB2, CTH, CXCR4, CYB5A, DCN, DDIT4, DEPDC1, DLD, DPYSL4, DSC2, ECD, EFNA3, EGFR, EGLN3, ELF3, ENO1, ENO2, ERO1A, EXT1, EXT2, FAM162A, FBP2, FKBP4, FUT8, G6PD, GAL3ST1, GALE, GALK1, GALK2, GAPDHS, GCLC, GFPT1, GFUS, GLCE, GLRX, GMPPA, GMPPB, GNE, GNPDA1, GOT1, GOT2, GPC1, GPC3, GPC4, GPR87, GUSB, GYS1, GYS2, HAX1, HDLBP, HK2, HMMR, HOMER1, HS2ST1, HS6ST2, HSPA5, IDH1, IDUA, IER3, IGFBP3, IL13RA1, IRS2, ISG20, KDELR3, KIF20A, KIF2A, LCT, LDHA, LDHC, LHPP, LHX9, MDH1, MDH2, ME1, ME2, MED24, MERTK, MET, MIF, MIOX, MPI, MXI1, NANP, NASP, NDST3, NDUFV3, NOL3, NSDHL, NT5E, P4HA1, P4HA2, PAM, PAXIP1, PC, PDK3, PFKFB1, PFKP, PGAM1, PGAM2, PGK1, PGLS, PGM2, PHKA2, PKM, PKP2, PLOD1, PLOD2, PMM2, POLR3K, PPFIA4, PPIA, PPP2CB, PRPS1, PSMC4, PYGB, PYGL, QSOX1, RARS1, RBCK1, RPE, RRAGD, SAP30, SDC1, SDC2, SDC3, SDHC, SLC16A3, SLC25A10, SLC25A13, SLC35A3, SLC37A4, SOD1, SOX9, SPAG4, SRD5A3, STC1, STC2, STMN1, TALDO1, TFF3, TGFA, TGFBI, TKTL1, TPBG, TPI1, TPST1, TXN, UGP2, VCAN, VEGFA, VLDLR, XYLT2, ZNF292

Column: MOL2-17-629-s002.xlsx-Hallmark_genesets-Unnamed_19
Caption: glioma single‐cell RNA studies were included to form a glioma‐specific immune gene panel (Table **S2**)  Table S2. Gene sets of transcriptomic signatures  Click here for additional data file
Genes (199): ABL1, AMD1, ARID4A, ATF5, ATRX, AURKA, AURKB, BARD1, BCL3, BIRC5, BRCA2, BUB1, BUB3, CASP8AP2, CBX1, CCNA2, CCNB2, CCND1, CCNF, CCNT1, CDC20, CDC25A, CDC25B, CDC27, CDC45, CDC6, CDC7, CDK1, CDK4, CDKN1B, CDKN2C, CDKN3, CENPA, CENPE, CENPF, CHAF1A, CHEK1, CHMP1A, CKS1B, CKS2, CTCF, CUL1, CUL3, CUL4A, CUL5, DBF4, DDX39A, DKC1, DMD, DR1, DTYMK, E2F1, E2F2, E2F3, E2F4, EFNA5, EGF, ESPL1, EWSR1, EXO1, EZH2, FANCC, FBXO5, FOXN3, G3BP1, GINS2, GSPT1, H2AX, H2AZ1, H2AZ2, H2BC12, HIF1A, HIRA, HMGA1, HMGB3, HMGN2, HMMR, HNRNPD, HNRNPU, HOXC10, HSPA8, HUS1, ILF3, INCENP, JPT1, KATNA1, KIF11, KIF15, KIF20B, KIF22, KIF23, KIF2C, KIF4A, KIF5B, KMT5A, KNL1, KPNA2, KPNB1, LBR, LIG3, LMNB1, MAD2L1, MAP3K20, MAPK14, MARCKS, MCM2, MCM3, MCM5, MCM6, MEIS1, MEIS2, MKI67, MNAT1, MT2A, MTF2, MYBL2, MYC, NASP, NDC80, NEK2, NOLC1, NOTCH2, NSD2, NUCLEOLIN, NUMA1, NUP50, NUP98, NUSAP1, ODC1, ODF2, ORC5, ORC6, PAFAH1B1, PBK, PDS5B, PLK1, PLK4, PML, POLA2, POLE, POLQ, PRC1, PRIM2, PRMT5, PRP4K, PTTG1, PURA, RACGAP1, RAD21, RAD23B, RAD54L, RASAL2, RBL1, RBM14, RPA2, RPS6KA5, SAP30, SFPQ, SLC12A2, SLC38A1, SLC7A1, SLC7A5, SMAD3, SMARCC1, SMC1A, SMC2, SMC4, SNRPD1, SQLE, SRSF1, SRSF10, SRSF2, SS18, STAG1, STIL, STMN1, SUV39H1, SYNCRIP, TACC3, TENT4A, TFDP1, TGFB1, TLE3, TMPO, TNPO2, TOP1, TOP2A, TPX2, TRA2B, TRAIP, TROAP, TTK, UBE2C, UBE2S, UCK2, UPF1, WRN, XPO1, YTHDC1

Column: MOL2-17-629-s002.xlsx-Hallmark_genesets-Unnamed_20
Caption: glioma single‐cell RNA studies were included to form a glioma‐specific immune gene panel (Table **S2**)  Table S2. Gene sets of transcriptomic signatures  Click here for additional data file
Genes (200): ABI3BP, ACTA2, ADAM12, ANPEP, APLP1, AREG, BASP1, BDNF, BGN, BMP1, CADM1, CALD1, CALU, CAP2, CAPG, CCN1, CCN2, CD44, CD59, CDH11, CDH2, CDH6, COL11A1, COL12A1, COL16A1, COL1A1, COL1A2, COL3A1, COL4A1, COL4A2, COL5A1, COL5A2, COL5A3, COL6A2, COL6A3, COL7A1, COL8A2, COLGALT1, COMP, COPA, CRLF1, CTHRC1, CXCL1, CXCL12, CXCL6, CXCL8, DAB2, DCN, DKK1, DPYSL3, DST, ECM1, ECM2, EDIL3, EFEMP2, ELN, EMP3, ENO2, FAP, FAS, FBLN1, FBLN2, FBLN5, FBN1, FBN2, FERMT2, FGF2, FLNA, FMOD, FN1, FOXC2, FSTL1, FSTL3, FUCA1, FZD8, GADD45A, GADD45B, GAS1, GEM, GJA1, GLIPR1, GPC1, GPX7, GREM1, HTRA1, ID2, IGFBP2, IGFBP3, IGFBP4, IL15, IL32, IL6, INHBA, ITGA2, ITGA5, ITGAV, ITGB1, ITGB3, ITGB5, JUN, LAMA1, LAMA2, LAMA3, LAMC1, LAMC2, LGALS1, LOX, LOXL1, LOXL2, LRP1, LRRC15, LUM, MAGEE1, MATN2, MATN3, MCM7, MEST, MFAP5, MGP, MMP1, MMP14, MMP2, MMP3, MSX1, MXRA5, MYL9, MYLK, NID2, NNMT, NOTCH2, NT5E, NTM, OXTR, P3H1, PCOLCE, PCOLCE2, PDGFRB, PDLIM4, PFN2, PLAUR, PLOD1, PLOD2, PLOD3, PMEPA1, PMP22, POSTN, PPIB, PRRX1, PRSS2, PTHLH, PTX3, PVR, QSOX1, RGS4, RHOB, SAT1, SCG2, SDC1, SDC4, SERPINE1, SERPINE2, SERPINH1, SFRP1, SFRP4, SGCB, SGCD, SGCG, SLC6A8, SLIT2, SLIT3, SNAI2, SNTB1, SPARC, SPOCK1, SPP1, TAGLN, TFPI2, TGFB1, TGFBI, TGFBR3, TGM2, THBS1, THBS2, THY1, TIMP1, TIMP3, TNC, TNFAIP3, TNFRSF11B, TNFRSF12A, TPM1, TPM2, TPM4, VCAM1, VCAN, VEGFA, VEGFC, VIM, WIPF1, WNT5A

Column: MOL2-17-629-s002.xlsx-Hallmark_genesets-Unnamed_21
Caption: glioma single‐cell RNA studies were included to form a glioma‐specific immune gene panel (Table **S2**)  Table S2. Gene sets of transcriptomic signatures  Click here for additional data file
Genes (150): AAAS, ADA, ADCY6, ADRM1, AGO4, AK1, AK3, ALYREF, APRT, ARL6IP1, BCAM, BCAP31, BOLA2, BRF2, CANT1, CCNO, CDA, CETN2, CLP1, CMPK2, COX17, CSTF3, DAD1, DCTN4, DDB1, DDB2, DGCR8, DGUOK, DUT, EDF1, EIF1B, ELL, ELOA, ERCC1, ERCC2, ERCC3, ERCC4, ERCC5, ERCC8, FEN1, GMPR2, GPX4, GSDME, GTF2A2, GTF2B, GTF2F1, GTF2H1, GTF2H3, GTF2H5, GTF3C5, GUK1, HCLS1, HPRT1, IMPDH2, ITPA, LIG1, MPC2, MPG, MRPL40, NCBP2, NELFB, NELFCD, NELFE, NFX1, NME1, NME3, NME4, NPR2, NT5C, NT5C3A, NUDT21, NUDT9, PCNA, PDE4B, PDE6G, PNP, POLA1, POLA2, POLB, POLD1, POLD3, POLD4, POLE4, POLH, POLL, POLR1C, POLR1D, POLR1H, POLR2A, POLR2C, POLR2D, POLR2E, POLR2F, POLR2G, POLR2H, POLR2I, POLR2J, POLR2K, POLR3C, POLR3GL, POM121, PRIM1, RAD51, RAD52, RAE1, RALA, RBX1, REV3L, RFC2, RFC3, RFC4, RFC5, RNMT, RPA2, RPA3, RRM2B, SAC3D1, SDCBP, SEC61A1, SF3A3, SMAD5, SNAPC4, SNAPC5, SRSF6, SSRP1, STX3, SUPT4H1, SUPT5H, SURF1, TAF10, TAF12, TAF13, TAF1C, TAF6, TAF9, TARBP2, TK2, TMED2, TP53, TSG101, TYMS, UMPS, UPF3B, USP11, VPS28, VPS37B, VPS37D, XPC, ZNF707, ZWINT

Column: MOL2-17-629-s002.xlsx-Hallmark_genesets-Unnamed_22
Caption: glioma single‐cell RNA studies were included to form a glioma‐specific immune gene panel (Table **S2**)  Table S2. Gene sets of transcriptomic signatures  Click here for additional data file
Genes (138): A2M, ACOX2, ADAM9, ANG, ANXA1, APOA1, APOC1, APOC2, APOC3, ARF4, BMP1, C1QA, C1R, C1S, C2, C3, C8A, C8B, C8G, C9, CAPN2, CAPN5, CASP9, CD9, CFB, CFD, CFH, CFI, CLU, COMP, CPB2, CPN1, CPQ, CRIP2, CSRP1, CTSB, CTSE, CTSH, CTSK, CTSO, CTSV, DCT, DPP4, DUSP14, DUSP6, F10, F11, F12, F13B, F2, F2RL2, F3, F8, F9, FBN1, FGA, FGG, FN1, FURIN, FYN, GDA, GNB2, GNG12, GP1BA, GP9, GSN, HMGCS2, HNF4A, HPN, HRG, HTRA1, ISCU, ITGA2, ITGB3, ITIH1, KLF7, KLK8, KLKB1, LAMP2, LEFTY2, LGMN, LRP1, LTA4H, MAFF, MASP2, MBL2, MEP1A, MMP1, MMP10, MMP11, MMP14, MMP15, MMP2, MMP3, MMP7, MMP8, MMP9, MSRB2, MST1, OLR1, P2RY1, PDGFB, PECAM1, PEF1, PF4, PLAT, PLAU, PLEK, PLG, PREP, PROC, PROS1, PROZ, PRSS23, RABIF, RAC1, RAPGEF3, RGN, S100A1, S100A13, SERPINA1, SERPINB2, SERPINC1, SERPINE1, SERPING1, SH2B2, SIRT2, SPARC, TF, TFPI2, THBD, THBS1, TIMP1, TIMP3, TMPRSS6, USP11, VWF, WDR1

Column: MOL2-17-629-s002.xlsx-Hallmark_genesets-Unnamed_23
Caption: glioma single‐cell RNA studies were included to form a glioma‐specific immune gene panel (Table **S2**)  Table S2. Gene sets of transcriptomic signatures  Click here for additional data file
Genes (74): ABCA2, ACAT2, ACSS2, ACTG1, ADH4, ALCAM, ALDOC, ANTXR2, ANXA13, ANXA5, ATF3, ATF5, ATXN2, AVPR1A, CBS, CD9, CHKA, CLU, CPEB2, CTNNB1, CXCL16, CYP51A1, DHCR7, EBP, ECH1, ERRFI1, ETHE1, FABP5, FADS2, FASN, FBXO6, FDFT1, FDPS, GLDC, GNAI1, GPX8, GSTM2, GUSB, HMGCR, HMGCS1, HSD17B7, IDI1, JAG1, LDLR, LGALS3, LGMN, LPL, LSS, MAL2, MVD, MVK, NFIL3, NIBAN1, NSDHL, PCYT2, PDK3, PLAUR, PLSCR1, PMVK, PNRC1, PPARG, S100A11, SC5D, SCD, SEMA3B, SQLE, SREBF2, STARD4, STX5, TM7SF2, TMEM97, TNFRSF12A, TP53INP1, TRIB3

Column: MOL2-17-629-s002.xlsx-Hallmark_genesets-Unnamed_24
Caption: glioma single‐cell RNA studies were included to form a glioma‐specific immune gene panel (Table **S2**)  Table S2. Gene sets of transcriptomic signatures  Click here for additional data file
Genes (161): ADD1, AIFM3, ANKH, ANXA1, APP, ATF3, AVPR1A, BAX, BCAP31, BCL10, BCL2L1, BCL2L10, BCL2L11, BCL2L2, BGN, BID, BIK, BIRC3, BMF, BMP2, BNIP3L, BRCA1, BTG2, BTG3, CASP1, CASP2, CASP3, CASP4, CASP6, CASP7, CASP8, CASP9, CAV1, CCNA1, CCND1, CCND2, CD14, CD2, CD38, CD44, CD69, CDC25B, CDK2, CDKN1A, CDKN1B, CFLAR, CLU, CREBBP, CTH, CTNNB1, CYLD, DAP, DAP3, DCN, DDIT3, DFFA, DIABLO, DNAJA1, DNAJC3, DNM1L, DPYD, EBP, EGR3, EMP1, ENO2, ERBB2, ERBB3, EREG, ETF1, F2, F2R, FAS, FASLG, FDXR, FEZ1, GADD45A, GADD45B, GCH1, GNA15, GPX1, GPX3, GPX4, GSN, GSR, GSTM1, GUCY2D, H1-0, HGF, HMGB2, HMOX1, HSPB1, IER3, IFITM3, IFNB1, IFNGR1, IGF2R, IGFBP6, IL18, IL1A, IL1B, IL6, IRF1, ISG20, JUN, KRT18, LEF1, LGALS3, LMNA, LUM, MADD, MCL1, MGMT, MMP2, NEDD9, NEFH, PAK1, PDCD4, PDGFRB, PEA15, PLAT, PLCB2, PLPPR4, PMAIP1, PPP2R5B, PPP3R1, PPT1, PRF1, PSEN1, PSEN2, PTK2, RARA, RELA, RETSAT, RHOB, RHOT2, RNASEL, ROCK1, SAT1, SATB1, SC5D, SLC20A1, SMAD7, SOD1, SOD2, SPTAN1, SQSTM1, TAP1, TGFB2, TGFBR3, TIMP1, TIMP2, TIMP3, TNF, TNFRSF12A, TNFSF10, TOP2A, TSPO, TXNIP, VDAC2, WEE1, XIAP

Column: MOL2-17-629-s002.xlsx-Hallmark_genesets-Unnamed_25
Caption: glioma single‐cell RNA studies were included to form a glioma‐specific immune gene panel (Table **S2**)  Table S2. Gene sets of transcriptomic signatures  Click here for additional data file
Genes (200): ACTA1, ACTB, ACTC1, ACTG1, ACTG2, ACTN1, ACTN2, ACTN3, ACTN4, ADAM15, ADAM23, ADAM9, ADAMTS5, ADRA1B, AKT2, AKT3, ALOX15B, AMH, AMIGO1, AMIGO2, ARHGEF6, ARPC2, ATP1A3, B4GALT1, BAIAP2, BMP1, CADM2, CADM3, CALB2, CAP1, CD209, CD274, CD276, CD34, CD86, CD99, CDH1, CDH11, CDH15, CDH3, CDH4, CDH6, CDH8, CDK8, CDSN, CERCAM, CLDN11, CLDN14, CLDN15, CLDN18, CLDN19, CLDN4, CLDN5, CLDN6, CLDN7, CLDN8, CLDN9, CNN2, CNTN1, COL16A1, COL17A1, COL9A1, CRAT, CRB3, CTNNA1, CTNND1, CX3CL1, DHX16, DLG1, DMP1, DSC1, DSC3, EGFR, EPB41L2, EVL, EXOC4, FBN1, FLNC, FSCN1, FYB1, GAMT, GNAI1, GNAI2, GRB7, GTF2F1, HADH, HRAS, ICAM1, ICAM2, ICAM4, ICAM5, IKBKG, INPPL1, INSIG1, IRS1, ITGA10, ITGA2, ITGA3, ITGA9, ITGB1, ITGB4, JAM3, JUP, KCNH2, KRT31, LAMA3, LAMB3, LAMC2, LAYN, LDLRAP1, LIMA1, MADCAM1, MAP3K20, MAP4K2, MAPK11, MAPK13, MAPK14, MDK, MMP2, MMP9, MPZL1, MPZL2, MSN, MVD, MYH10, MYH9, MYL12B, MYL9, NECTIN1, NECTIN2, NECTIN3, NECTIN4, NEGR1, NEXN, NF1, NF2, NFASC, NHERF4, NLGN2, NLGN3, NRAP, NRTN, NRXN2, PALS1, PARD6G, PARVA, PBX2, PCDH1, PECAM1, PFN1, PIK3CB, PIK3R3, PKD1, PLCG1, PPP2R2C, PTEN, PTK2, PTPRC, RAC2, RASA1, RHOF, RRAS, RSU1, SDC3, SGCE, SHC1, SHROOM2, SIRPA, SKAP2, SLC30A3, SLIT2, SORBS3, SPEG, SRC, STX4, SYK, SYMPK, TAOK2, TGFBI, THBS3, THY1, TIAL1, TJP1, TMEM8B, TNFRSF11B, TRAF1, TRO, TSC1, TSPAN4, TUBG1, VASP, VAV2, VCAM1, VCAN, VCL, VWF, WASL, WNK4, YWHAH, ZYX

Column: MOL2-17-629-s002.xlsx-Hallmark_genesets-Unnamed_26
Caption: glioma single‐cell RNA studies were included to form a glioma‐specific immune gene panel (Table **S2**)  Table S2. Gene sets of transcriptomic signatures  Click here for additional data file
Genes (36): APOH, APP, CCND2, COL3A1, COL5A2, CXCL6, FGFR1, FSTL1, ITGAV, JAG1, JAG2, KCNJ8, LPL, LRPAP1, LUM, MSX1, NRP1, OLR1, PDGFA, PF4, PGLYRP1, POSTN, PRG2, PTK2, S100A4, SERPINA5, SLCO2A1, SPP1, STC1, THBD, TIMP1, TNFRSF21, VAV2, VCAN, VEGFA, VTN

Column: MOL2-17-629-s002.xlsx-Hallmark_genesets-Unnamed_27
Caption: glioma single‐cell RNA studies were included to form a glioma‐specific immune gene panel (Table **S2**)  Table S2. Gene sets of transcriptomic signatures  Click here for additional data file
Genes (99): ABCC4, ABHD2, ACSL3, ACTN1, ADAMTS1, ADRM1, AKAP12, AKT1, ALDH1A3, ANKH, APPBP2, ARID5B, AZGP1, B2M, B4GALT1, BMPR1B, CAMKK2, CCND1, CCND3, CDC14B, CDK6, CENPN, DBI, DHCR24, DNAJB9, ELK4, ELL2, ELOVL5, FADS1, FKBP5, GNAI3, GPD1L, GSR, GUCY1A1, H1-0, HERC3, HMGCR, HMGCS1, HOMER2, HPGD, HSD17B14, IDI1, INPP4B, INSIG1, IQGAP2, ITGAV, KLK2, KLK3, KRT19, KRT8, LIFR, LMAN1, MAF, MAK, MAP7, MERTK, MYL12A, NCOA4, NDRG1, NGLY1, NKX3-1, PDLIM5, PGM3, PIAS1, PLPP1, PMEPA1, PTK2B, PTPN21, RAB4A, RPS6KA3, RRP12, SAT1, SCD, SEC24D, SELENOP, SGK1, SLC26A2, SLC38A2, SMS, SORD, SPCS3, SPDEF, SRF, SRP19, STEAP4, STK39, TMEM50A, TMPRSS2, TNFAIP8, TPD52, TSC22D1, UAP1, UBE2I, UBE2J1, VAPA, XRCC5, XRCC6, ZBTB10, ZMIZ1

Column: MOL2-17-629-s002.xlsx-Hallmark_genesets-Unnamed_28
Caption: glioma single‐cell RNA studies were included to form a glioma‐specific immune gene panel (Table **S2**)  Table S2. Gene sets of transcriptomic signatures  Click here for additional data file
Genes (200): AARS1, ABCE1, ABI1, ACHE, ACVR2A, AKT1, APBB1, B2M, BCAT1, BCL10, BCL3, BRCA1, C2, CAPG, CARTPT, CCL11, CCL13, CCL19, CCL2, CCL22, CCL4, CCL5, CCL7, CCND2, CCND3, CCR1, CCR2, CCR5, CD1D, CD2, CD247, CD28, CD3D, CD3E, CD3G, CD4, CD40, CD40LG, CD47, CD7, CD74, CD79A, CD80, CD86, CD8A, CD8B, CD96, CDKN2A, CFP, CRTAM, CSF1, CSK, CTSS, CXCL13, CXCL9, CXCR3, DARS1, DEGS1, DYRK3, EGFR, EIF3A, EIF3D, EIF3J, EIF4G3, EIF5A, ELANE, ELF4, EREG, ETS1, F2, F2R, FAS, FASLG, FCGR2B, FGR, FLNA, FYB1, GALNT1, GBP2, GCNT1, GLMN, GPR65, GZMA, GZMB, HCLS1, HDAC9, HIF1A, HLA-A, HLA-DMA, HLA-DMB, HLA-DOA, HLA-DOB, HLA-DQA1, HLA-DRA, HLA-E, HLA-G, ICAM1, ICOSLG, IFNAR2, IFNG, IFNGR1, IFNGR2, IGSF6, IKBKB, IL10, IL11, IL12A, IL12B, IL12RB1, IL13, IL15, IL16, IL18, IL18RAP, IL1B, IL2, IL27RA, IL2RA, IL2RB, IL2RG, IL4, IL4R, IL6, IL7, IL9, INHBA, INHBB, IRF4, IRF7, IRF8, ITGAL, ITGB2, ITK, JAK2, KLRD1, KRT1, LCK, LCP2, LIF, LTB, LY75, LY86, LYN, MAP3K7, MAP4K1, MBL2, MMP9, MRPL3, MTIF2, NCF4, NCK1, NCR1, NLRP3, NME1, NOS2, NPM1, PF4, PRF1, PRKCB, PRKCG, PSMB10, PTPN6, PTPRC, RARS1, RIPK2, RPL39, RPL3L, RPL9, RPS19, RPS3A, RPS9, SIT1, SOCS1, SOCS5, SPI1, SRGN, ST8SIA4, STAB1, STAT1, STAT4, TAP1, TAP2, TAPBP, TGFB1, TGFB2, THY1, TIMP1, TLR1, TLR2, TLR3, TLR6, TNF, TPD52, TRAF2, TRAT1, UBE2D1, UBE2N, WARS1, WAS, ZAP70
